Source: Rummagene, which extracts columns of genes from supplementary tables. Genes are given as human symbols even where the study used another organism, and not in the table's order.

Genes (2261): A4GALT, AAK1, AARS2, ABCA1, ABCA12, ABCA4, ABCA5, ABCB4, ABCB5, ABCB6, ABCC12, ABCC4, ABCG2, ABCG8, ABHD18, ABHD2, ABHD3, ABHD5, ABHD6, ABI3BP, ABLIM1, ABLIM2, ACAA2, ACAP2, ACER1, ACOXL, ACP6, ACRV1, ACSL6, ACSS3, ACTB, ACTL6B, ACTN4, ACTRT2, ACVR1, ACYP2, ADAD1, ADAM12, ADAM18, ADAM19, ADAM2, ADAM22, ADAM32, ADAMTS12, ADAMTS13, ADAMTS15, ADAMTS16, ADAMTS17, ADAMTS18, ADAMTS5, ADAMTS9, ADAMTSL1, ADAMTSL3, ADARB2, ADCK1, ADCY1, ADCY2, ADCY3, ADCY5, ADCYAP1R1, ADGRA3, ADGRB1, ADGRB3, ADGRG5, ADGRG6, ADGRG7, ADGRL1, ADGRL2, ADGRL3, ADGRL4, ADGRV1, ADK, ADM2, ADPRHL1, ADRA1D, AFF3, AFG3L2, AGA, AGAP1, AGBL4, AGFG1, AGFG2, AGMO, AGPAT3, AGTPBP1, AGTR1, AHCTF1, AHCYL2, AHDC1, AHI1, AHNAK, AIFM3, AIG1, AIMP1, AK3, AK8, AKAP19, AKAP9, AKR1A1, AKR1C1, AKR1C4, ALG5, ALK, ALKAL1, ALKBH1, ALMS1, ALPK2, ALPL, ALX4, AMFR, AMPD1, AMPH, AMTN, ANAPC13, ANK1, ANK2, ANK3, ANKH, ANKHD1-EIF4EBP3, ANKIB1, ANKRD10, ANKRD18A, ANKRD24, ANKRD30B, ANKRD33B, ANKRD34C, ANKRD44, ANKRD6, ANKS1B, ANKS6, ANO1, ANO3, ANO7, ANO9, ANXA7, AOPEP, APBA1, APBB2, APC2, APCDD1, APELA, APOC4, APOL1, APOLD1, APP, APPL1, AQP8, ARB2A, ARFGAP1, ARFGEF3, ARHGAP12, ARHGAP15, ARHGAP21, ARHGAP24, ARHGAP26, ARHGAP28, ARHGAP42, ARHGEF10, ARHGEF28, ARHGEF33, ARHGEF5, ARID1A, ARID1B, ARID3A, ARID4A, ARL6, ARMC3, ARMH3, ARMH4, ARNT2, ARPP21, ARRB2, ARRDC4, ASAH2B, ASAP1, ASAP2, ASAP3, ASB15, ASB16, ASCC1, ASCC3, ASCL5, ASIC2, ASPH, ASTN2, ATAD1, ATE1, ATF7-NPFF, ATG4D, ATG7, ATL1, ATOH8, ATOSA, ATP10B, ATP11A, ATP12A, ATP13A1, ATP1B3, ATP2B2, ATP4B, ATP8A1, ATP8A2, ATP8B2, ATP9B, ATRNL1, ATXN1, ATXN3, AUH, AUTS2, AVEN, B3GAT2, B3GLCT, B4GALT6, BABAM2, BACH1, BANK1, BARX2, BAZ2B, BBS2, BCL2, BCL2L15, BCL9, BCO1, BDH1, BEND3, BICD1, BIN3, BLOC1S2, BLTP1, BMERB1, BMP1, BMP5, BMP7, BMPER, BNC2, BPTF, BRAF, BRD4, BRF2, BRINP3, BRIP1, BRSK2, BTBD10, BTG2, BTN1A1, BTN3A3, C10orf90, C12orf76, C16orf89, C19orf12, C19orf25, C1orf116, C1orf21, C2CD3, C5orf22, C7, C8orf34, C8orf48, CAAP1, CABIN1, CACHD1, CACNA1A, CACNA1C, CACNA1D, CACNA2D1, CACNA2D2, CACNA2D3, CACNB2, CACNB4, CADM2, CAGE1, CALCOCO2, CALCR, CALD1, CALN1, CAMK4, CAMKMT, CAMTA1, CAND2, CANT1, CANX, CAPN13, CAPN15, CAPN2, CARD6, CARM1, CARMIL1, CASKIN1, CASP8, CASZ1, CATSPERT, CBFA2T3, CBLB, CCAR1, CCDC102B, CCDC141, CCDC148, CCDC149, CCDC171, CCDC172, CCDC175, CCDC178, CCDC181, CCDC191, CCDC192, CCDC40, CCDC47, CCDC57, CCDC63, CCDC70, CCDC81, CCDC85A, CCDC88C, CCDC89, CCM2, CCNB1IP1, CCNJ, CCNY, CCSER1, CCSER2, CD180, CD2, CD22, CD274, CD2AP, CD36, CD3G, CD4, CD59, CD86, CD8A, CDC14A, CDC42BPB, CDC45, CDH11, CDH12, CDH13, CDH18, CDH2, CDH4, CDH7, CDH9, CDIN1, CDK14, CDK15, CDK7, CDKAL1, CDON, CDRT15, CDT1, CEACAM16, CECR2, CELF1, CELF4, CENPE, CENPT, CENPU, CEP112, CEP126, CEP128, CEP162, CEP170, CEP44, CEP57L1, CEP70, CEP78, CEP85, CEP89, CEPT1, CERS6, CES5A, CFAP299, CFAP43, CFAP44, CFAP61, CFAP92, CFH, CFHR2, CFI, CHCHD3, CHCHD6, CHD5, CHGB, CHID1, CHL1, CHP1, CHRDL2, CHRM3, CHRM4, CHRM5, CHST10, CHST11, CHST12, CHST9, CIRBP, CIRSR, CKAP5, CLCN3, CLDN11, CLIC5, CLIP1, CLNK, CLNS1A, CLOCK, CLPB, CLPTM1L, CLPX, CLSTN2, CLVS1, CLYBL, CMTM6, CNBD1, CNDP1, CNGB3, CNIH1, CNIH3, CNKSR3, CNMD, CNOT1, CNOT3, CNOT4, CNOT6, CNTLN, CNTN3, CNTN4, CNTN5, CNTN6, CNTNAP2, CNTNAP5, CNTRL, COG5, COL11A1, COL11A2, COL19A1, COL22A1, COL23A1, COL4A3, COL5A1, COL6A5, COL6A6, COL7A1, COL8A1, COLEC10, COLGALT2, COMMD3, COMT, COQ8B, COTL1, COX10, COX15, COX7B2, CPA6, CPEB3, CPED1, CPNE4, CPNE8, CPPED1, CPZ, CRACD, CRADD, CRAT, CRB1, CREB1, CREBRF, CRISPLD2, CROT, CRTC2, CRX, CRYBA1, CRYBG1, CRYGN, CRYZ, CSAD, CSH1, CSMD1, CSMD2, CSMD3, CSNK1E, CSNK1G1, CSNK1G3, CST4, CSTPP1, CTCFL, CTH, CTIF, CTNNA1, CTNNA2, CTNNA3, CTNNAL1, CTNNB1, CTNNBIP1, CTNND1, CTPS1, CTSC, CTSL, CTTNBP2, CUBN, CUEDC1, CUL5, CUX1, CUX2, CWF19L2, CXCL1, CXCL3, CYB5R1, CYCS, CYP26C1, CYP3A43, CYP4F3, CYP7B1, CYSTM1, CYTH3, D2HGDH, DAAM1, DAB2IP, DAG1, DAPK1, DAPK2, DAPP1, DBN1, DCAF5, DCAF6, DCANP1, DCC, DCDC1, DCLK1, DCPS, DDAH1, DDAH2, DDR2, DDX17, DDX24, DDX6, DEFB112, DENND1A, DENND2B, DENND4A, DENND5A, DEPDC1B, DERA, DFFB, DGKB, DGKD, DGKI, DHH, DHRS7B, DHX35, DHX37, DHX57, DIAPH3, DIS3L2, DISC1, DLC1, DLG1, DLG2, DLG4, DLGAP1, DLGAP2, DLGAP4, DLL4, DMXL2, DNAH10, DNAH11, DNAH14, DNAH2, DNAH3, DNAH5, DNAH6, DNAH8, DNAI1, DNAI3, DNAJA4, DNAJC10, DNAJC13, DNAJC15, DNAJC18, DNAJC5, DNAJC5B, DNASE1, DNLZ, DNM3, DNMT3B, DOCK1, DOCK10, DOCK7, DOCK8, DOHH, DOK6, DOP1A, DORIP1, DPF3, DPH6, DPH7, DPP10, DPP6, DPPA2, DPY19L4, DPYS, DPYSL5, DR1, DRD2, DSCAM, DSCAML1, DSEL, DST, DTHD1, DTNA, DTWD1, DTX1, DUSP16, DUSP7, DYM, DYNLT5, DYSF, DZIP3, EBF1, EBF2, ECPAS, ECRG4, EDAR, EDN3, EEFSEC, EEPD1, EFHB, EFL1, EHD1, EHMT1, EIF2B2, EIF4G3, EIF6, ELAPOR1, ELK3, ELMO1, ELMO2, ELP4, EMC7, EML1, EML3, EML4, EML6, ENOX1, ENPP3, ENTPD1, ENTPD5, ENTREP2, EP400, EPC2, EPCAM, EPG5, EPHA2, EPHA4, EPHA6, EPHA8, EPHB1, EPHB2, EPM2A, EPRS1, EPS15L1, EPSTI1, ERBB4, ERBIN, ERC2, ERCC6, ERGIC2, ERICH1, ERICH6, ESAM, ESF1, ESR1, ESRRG, ESYT2, ESYT3, ETAA1, EVA1C, EVC, EVC2, EVI2B, EVI5, EXOC2, EXOC4, EXOC5, EXOC6B, EXPH5, EXT1, EXTL1, EXTL3, EYA2, EYA4, EYS, F13A1, FA2H, FAF1, FAF2, FAH, FAM107B, FAM110B, FAM133B, FAM168B, FAM171A1, FAM178B, FAM193A, FAM193B, FAM204A, FAM216B, FAM217A, FAM227A, FAM227B, FAM3D, FAM76A, FAM78B, FANK1, FAT1, FAT2, FAT3, FAT4, FAXC, FBN1, FBN2, FBRSL1, FBXL13, FBXL17, FBXL7, FBXO38, FBXO42, FBXO46, FBXW10, FBXW11, FBXW2, FBXW7, FCAMR, FCHO2, FCHSD2, FCRL4, FER, FEZ2, FGF14, FGF2, FGF22, FGFR1, FGFRL1, FGR, FHDC1, FHIP1B, FHIP2A, FHIT, FHOD3, FIGN, FILIP1L, FIP1L1, FKBP15, FKBP5, FLI1, FLOT2, FLRT2, FLT1, FLT3LG, FMN2, FMO4, FN3K, FOCAD, FOXG1, FOXO1, FOXP1, FPGT-TNNI3K, FREM1, FREM2, FRMD1, FRMD4A, FRMD4B, FRY, FRYL, FSCN3, FSD1, FSIP1, FSTL4, FTO, FUT8, FXR1, FXYD4, FYB1, GABBR1, GABBR2, GABPB1, GABRA5, GABRB1, GABRB3, GABRG3, GABRP, GAD2, GALNT10, GALNT13, GALNT16, GALNT17, GALNTL6, GAP43, GAPVD1, GAR1, GAREM1, GARIN6, GAS7, GATB, GBE1, GCA, GCNT1, GCNT2, GFI1, GFPT1, GFPT2, GFRA1, GGA1, GHRH, GIMAP6, GJB3, GKAP1, GLDC, GLRB, GLS, GLYR1, GMDS, GMEB1, GNA14, GNAI1, GNAI3, GNAL, GNAO1, GNAQ, GNAT3, GNG12, GNG7, GNG8, GNPTAB, GOLGA2, GOLGA4, GOLGA5, GOLM1, GON4L, GP2, GPATCH8, GPC6, GPHA2, GPHN, GPM6A, GPNMB, GPR137B, GPR141, GPR150, GPR155, GPR17, GPR35, GPR39, GPR61, GPR85, GRAMD1A, GRAMD4, GREB1L, GRHL2, GRIA1, GRID1, GRID2, GRID2IP, GRIK2, GRIN2A, GRK5, GRK7, GRM1, GRM4, GRM5, GRM7, GRM8, GRSF1, GSDME, GSN, GSTA2, GTF2E2, GTF2F2, GTF2IRD2, GTF3C4, GULP1, GUSB, GYPA, H3C4, HACD3, HAL, HAND2, HCFC1R1, HCFC2, HCN1, HDAC4, HDAC9, HDHD2, HEATR5A, HECTD2, HECW2, HELB, HERC2, HERC3, HHIP, HIP1, HIVEP3, HJURP, HLTF, HMGB1, HMGB4, HMGCLL1, HNF4A, HNF4G, HNRNPA1L3, HNRNPC, HOOK1, HOPX, HORMAD2, HOXC10, HOXD4, HPS4, HPSE2, HRAS, HRCT1, HRH3, HROB, HS3ST4, HS6ST3, HSF2, HSPG2, HTR1D, HTRA1, HUNK, HYAL4, IBTK, ICA1, IFITM2, IFNA13, IFNE, IFT140, IFT81, IGFBP1, IGFBP7, IGFL1, IGSF3, IKBIP, IKZF1, IKZF2, IKZF3, IL10RA, IL17A, IL20RB, IL21R, IL36B, IL37, ILF3, IMMP2L, IMPG1, INO80, INPP4B, INSC, INTS1, INTS2, INTS4, IP6K1, IPO4, IPO5, IPPK, IQCM, IQGAP2, IQSEC3, IRAK3, IRF2BP1, IRX2, ISOC1, ITFG1, ITGA8, ITGA9, ITGB4, ITGB5, ITGB8, ITGBL1, ITSN2, IVNS1ABP, JAGN1, JAKMIP2, JAM2, JAZF1, JOSD1, JPH1, KALRN, KANK1, KANK2, KANK4, KANSL1, KAT6B, KATNBL1, KAZN, KBTBD2, KCNAB1, KCNB1, KCND2, KCNH1, KCNH5, KCNH6, KCNH7, KCNIP4, KCNJ1, KCNMA1, KCNN3, KCNQ1, KCNQ2, KCNQ3, KCNQ5, KCNU1, KCTD19, KCTD7, KDM1A, KDM2B, KDM4B, KDM5B, KHDRBS2, KIAA0232, KIAA0319L, KIAA0586, KIAA0930, KIAA1217, KIAA1328, KIAA1549L, KIAA1671, KIAA1958, KIF12, KIF16B, KIF2C, KIF5B, KIFAP3, KIZ, KLF13, KLF15, KLHDC10, KLHDC4, KLHL27, KLHL29, KLHL7, KLHL8, KLK5, KLRD1, KMT2C, KPNA5, KRT16, KRT23, KRT5, KRT72, KRTAP9-1, KRTCAP3, KSR1, KSR2, KYAT1, LAMA2, LAMA3, LAMB1, LAMC1, LANCL2, LARGE1, LARP1B, LCE1A, LCK, LCN1, LCOR, LCORL, LDB3, LDHD, LDLRAD3, LDLRAD4, LEF1, LEO1, LGALS1, LGALS3BP, LGR5, LHFPL3, LHPP, LINGO2, LIPA, LIPC, LMCD1, LMF1, LMO1, LMTK2, LNX1, LOC107986837, LOXHD1, LPA, LPCAT1, LPIN1, LPP, LRCH1, LRFN5, LRP1B, LRP2, LRP6, LRRC4C, LRRC7, LRRC72, LRRC75B, LRRC9, LRRIQ1, LRRIQ3, LRRTM4, LSAMP, LSM1, LSM14A, LTBP1, LTO1, LUC7L2, LURAP1L, LUZP1, LYAR, LYG2, MACF1, MACROD1, MACROD2, MAD1L1, MAG, MAGI1, MAGI2, MALL, MALRD1, MAMDC2, MAML2, MAN1A1, MAN2A1, MAP2K2, MAP7, MAPK1, MAPK8, MARCHF1, MARCO, MARK2, MAST3, MAST4, MBD5, MBIP, MBNL1, MCAM, MCC, MCF2L, MCF2L2, MCTP1, MCU, MDFIC, MDP1, ME3, MECOM, MED12L, MED13, MEF2A, MEGF11, MEGF9, MEIS3, MEMO1, MEOX2, METTL15, METTL16, METTL2A, MFSD8, MGAT4C, MGAT5B, MICAL2, MICAL3, MICU1, MICU2, MIDEAS, MIDN, MIPEP, MIPOL1, MKRN3, MLF1, MLF2, MLLT10, MME, MMP15, MOB3A, MORC1, MPHOSPH8, MPP4, MPP7, MPV17, MRFAP1L2, MRNIP, MROH5, MROH9, MRPL18, MRPL30, MRPS22, MRTFA, MSANTD4, MSI2, MTERF1, MTF2, MTFR1, MTHFD1L, MTMR6, MTR, MTSS2, MTUS2, MUC16, MUC19, MVB12B, MYBPC1, MYCBP2, MYH11, MYH9, MYLK4, MYO16, MYO1B, MYO1C, MYO1D, MYO1F, MYO3B, MYO5B, MYO6, MYRIP, MYT1, MYT1L, N4BP2L2, NAA16, NAALADL2, NALCN, NALF1, NANOS1, NAP1L1, NAT10, NAV1, NAV2, NAV3, NBAS, NBEA, NBPF3, NCALD, NCAM2, NCKAP5, NCOA1, NCOA2, NCOR1, NCOR2, NCS1, NDC1, NDE1, NDEL1, NDRG3, NDST1, NDST3, NDUFA12, NDUFC2, NECAP1, NEGR1, NEK1, NEK10, NEK7, NELL1, NELL2, NEMP1, NEUROD4, NF1, NFATC2IP, NFIA, NFIB, NFIX, NFX1, NGEF, NGF, NHEJ1, NIPAL3, NIPBL, NKAIN2, NKAIN3, NKX2-1, NLGN1, NLK, NLRP1, NLRP5, NME2, NMNAT2, NMT2, NOL4, NOL4L, NOS1, NOS1AP, NPAS2, NPAS3, NPAS4, NPHP1, NPIPA6, NPPC, NPSR1, NPTN, NR3C2, NR6A1, NRCAM, NRG1, NRG3, NRIP2, NRXN1, NRXN2, NRXN3, NSD3, NT5DC3, NT5E, NTAQ1, NTM, NTN4, NTNG1, NTRK2, NTRK3, NUCB2, NUDT16, NUP98, NXN, NXT1, NYAP2, OBP2A, OCA2, OCLN, ODAD2, OGA, ONECUT3, OPCML, OPN1SW, OPRD1, OPRM1, OR10AD1, OR10H3, OR13C4, OR13D1, OR1E2, OR1J2, OR1J4, OR2L13, OR2M5, OR4C15, OR4C6, OR4L1, OR4X2, OR5K1, ORC3, ORC4, OSBP2, OSBPL10, OSBPL9, OSMR, OTOF, OTOG, OTOGL, OTUB2, OTUD3, OTUD7A, OTULIN, OVOL2, OXSR1, OXTR, P2RY6, P3R3URF, PACRG, PACS1, PACSIN2, PADI1, PALLD, PALS2, PAM, PANK4, PARD3, PARD3B, PARG, PARN, PARP10, PARP8, PARVA, PARVB, PAX2, PAX3, PAX6, PBRM1, PBX1, PBX4, PBXIP1, PCBP3, PCDH15, PCDH17, PCDH7, PCDH9, PCDHA5, PCDHGA2, PCGF5, PCGF6, PCLO, PCNX1, PCP4L1, PCSK2, PCSK5, PCSK9, PCYT1A, PDCD1LG2, PDCL2, PDE11A, PDE1A, PDE1C, PDE4B, PDE4D, PDE7A, PDE8B, PDGFD, PDGFRB, PDIA3, PDS5A, PDSS1, PDXDC1, PDZRN4, PELI1, PELI2, PER3, PEX14, PEX26, PFKFB4, PFKL, PFKP, PGAP2, PGBD5, PGF, PGM3, PHACTR1, PHACTR2, PHACTR3, PHC1, PHC3, PHF20, PHF21A, PHLPP1, PHOX2B, PHYHIP, PI4KA, PID1, PIEZO2, PIGG, PIGN, PIK3C2G, PIK3C3, PIK3R1, PIKFYVE, PIP5K1B, PITPNM1, PITPNM2, PITRM1, PKDCC, PKHD1, PKIB, PKN1, PLA1A, PLA2G4A, PLAAT4, PLAGL1, PLAT, PLCB1, PLCB3, PLCB4, PLCH1, PLCL2, PLCZ1, PLEKHA4, PLEKHA7, PLEKHB2, PLEKHG1, PLEKHG4B, PLEKHH2, PLEKHM1, PLK5, PLPP4, PLPPR1, PLPPR4, PLSCR2, PLSCR5, PLXDC2, PLXNA2, PLXNA4, PNISR, PNPT1, POLA2, POLDIP3, POLE4, POLR1F, POLR3K, POM121L2, POMT1, POR, POT1, POU2F1, POU6F2, PPARG, PPFIA2, PPM1K, PPP1CB, PPP1CC, PPP1R12A, PPP1R12B, PPP1R12C, PPP1R2, PPP1R26, PPP1R9A, PPP2R2B, PPP3CA, PPP3CB, PPP4R4, PPP6R2, PRB1, PRCP, PRDM1, PRDM16, PRDM5, PRELID2, PREX1, PRICKLE1, PRICKLE2, PRIM2, PRKCB, PRKCE, PRKCH, PRKDC, PRKG1, PRKN, PRMT8, PRNP, PRODH, PROS1, PROSER1, PRR14L, PRR35, PRTN3, PRUNE2, PSD3, PSG2, PSG8, PSKH1, PSMB9, PSMD3, PTAFR, PTBP2, PTCD2, PTCH2, PTCHD4, PTDSS1, PTEN, PTGDR, PTGFR, PTGIS, PTK7, PTPN1, PTPN21, PTPN5, PTPRD, PTPRF, PTPRG, PTPRM, PTPRN2, PTPRR, PTPRS, PTPRT, PTPRU, PUM2, PUS7, PWP1, PXDNL, PXT1, PYHIN1, QPCT, QRICH1, QTMAN, R3HCC1L, R3HDM2, RAB10, RAB11FIP4, RAB31, RAB38, RAB3IP, RAB6B, RABEP1, RABGAP1, RACGAP1, RAD17, RAD51B, RALA, RALB, RALGAPA2, RALGPS1, RALYL, RAMACL, RAMP2, RANBP3L, RANGAP1, RAP1GAP2, RAP1GDS1, RAPGEF2, RAPGEF5, RARB, RARS2, RASGEF1A, RASGRF1, RASGRP1, RASGRP3, RASIP1, RASSF2, RASSF9, RB1, RBAK, RBFOX1, RBFOX2, RBM14-RBM4, RBM20, RBM34, RBM45, RBM47, RBM6, RBMS1, RBMS3, RDH16, RECK, REEP3, RELN, REPS1, RERE, RETNLB, RFT1, RFWD3, RGL1, RGPD1, RGPD3, RGR, RGS17, RGS6, RGS7, RHBDF1, RHD, RHOBTB3, RHOD, RHOQ, RHOT1, RIC8B, RIF1, RIGI, RIMS2, RIMS4, RIPOR3, RIT2, RLN2, RNASE1, RNF185, RNF212B, RNF216, RNF44, RNF8, RNFT1, RNLS, ROBO1, ROBO2, RORA, RPAP2, RPL19, RPL39L, RPL4, RPS10-NUDT3, RPS6KA1, RPS6KA2, RPS6KB1, RPS6KC1, RPTOR, RRBP1, RRM1, RSF1, RSPH14, RSPO3, RSRC1, RTTN, RUNX1, RUNX2, RWDD1, RXRA, RYR3, SACK1B, SAMD12, SAMHD1, SAMTOR, SANBR, SARDH, SASH1, SAT2, SATB2, SBNO1, SCAPER, SCARA5, SCCPDH, SCD5, SCEL, SCIMP, SCML4, SCN10A, SCN11A, SCN8A, SCUBE1, SDHA, SDK1, SDK2, SEC24A, SEC61A1, SECISBP2, SECISBP2L, SEL1L, SEL1L2, SELENON, SEMA3C, SEMA3D, SENP5, SEPSECS, SEPTIN9, SERAC1, SERGEF, SERPINB13, SERPINB5, SERPINE2, SERPINI1, SESN1, SESTD1, SETBP1, SFI1, SFRP2, SFSWAP, SFT2D1, SFTA2, SGCZ, SGIP1, SGSM1, SH3PXD2B, SH3RF3, SH3TC2, SHANK2, SHANK3, SHARPIN, SHC3, SHISA5, SHISAL1, SHOC1, SHOC2, SHROOM3, SIAH1, SIGLEC5, SIMC1, SIPA1L1, SIRAL1, SIRPB2, SIX4, SKAP2, SLC12A2, SLC12A7, SLC13A3, SLC14A2, SLC16A12, SLC16A7, SLC18A2, SLC1A7, SLC20A1, SLC22A15, SLC22A25, SLC24A3, SLC25A13, SLC25A15, SLC25A19, SLC25A21, SLC25A41, SLC26A7, SLC26A9, SLC27A6, SLC29A2, SLC2A1, SLC2A11, SLC2A13, SLC2A7, SLC30A1, SLC35D3, SLC35F1, SLC35F2, SLC35F5, SLC37A1, SLC38A12, SLC39A11, SLC39A14, SLC3A2, SLC44A1, SLC49A3, SLC49A4, SLC5A1, SLC5A12, SLC5A6, SLC6A11, SLC6A19, SLC6A5, SLC7A13, SLC8A1, SLC8A3, SLC9A2, SLC9A8, SLC9A9, SLCO1C1, SLCO3A1, SLF1, SLIT1, SLIT3, SLMAP, SLN, SLTM, SLX4IP, SMAD3, SMAP1, SMARCA2, SMARCA4, SMCHD1, SMCO3, SMG1, SMG7, SMOC2, SMU1, SMUG1, SMYD3, SMYD4, SNAP47, SNAP91, SNCAIP, SND1, SNPH, SNTG2, SNX13, SNX2, SNX24, SNX29, SNX8, SOBP, SOCS5, SORBS2, SORCS1, SORCS2, SORCS3, SOX13, SOX5, SPAG16, SPAG6, SPAST, SPATA16, SPATA17, SPATA3, SPATA31A1, SPATA6L, SPATA7, SPCS2, SPCS3, SPECC1, SPG11, SPIDR, SPINK13, SPINK4, SPINT2, SPMAP2L, SPMIP7, SPNS3, SPO11, SPOCK1, SPOCK3, SPOP, SPRN, SPSB4, SPTA1, SPTBN1, SPTLC2, SQOR, SRCAP, SRGAP3, SRP72, SRPK2, SRRM4, SRSF4, SSBP2, SSC5D, SSH1, SSPN, ST18, ST8SIA6, STAB2, STAG1, STAM, STAMBP, STAMBPL1, STAP1, STARD6, STARD9, STAT5A, STK32B, STK33, STK39, STMN4, STOM, STPG1, STPG2, STRN3, STUB1, STX12, SUCLA2, SUFU, SUGCT, SUGP2, SUGT1, SUMF1, SUN1, SUN2, SUPT20H, SUPT3H, SURF4, SUSD6, SV2B, SWT1, SYCP2, SYNE1, SYNE2, SYNGAP1, SYNPO, SYNPO2, SYT1, SYT14, SYT17, SYT2, TAAR6, TAB2, TACC1, TACC2, TACR2, TAFA1, TAFA2, TAFA4, TAFA5, TAOK2, TAX1BP1, TBC1D1, TBC1D15, TBC1D22B, TBC1D9, TBCA, TBCD, TBX2, TBX21, TBX5, TCAIM, TCERG1L, TCF12, TCF4, TCL1A, TCP11, TCTN3, TDRD1, TDRD12, TDRD5, TDRP, TEAD1, TECR, TECTA, TEKT5, TENM2, TENM3, TENM4, TENT4B, TEX14, TEX30, TEX9, TG, TGDS, TGFBR2, TGFBR3, THSD4, THSD7A, THSD7B, THUMPD1, TIAM2, TICRR, TIPARP, TIPE3, TLCD3A, TLE2, TLE3, TLL2, TLN2, TLX2, TLX3, TMBIM4, TMC2, TMC4, TMEM132C, TMEM132D, TMEM135, TMEM144, TMEM156, TMEM158, TMEM161B, TMEM163, TMEM178A, TMEM178B, TMEM182, TMEM184C, TMEM192, TMEM196, TMEM220, TMEM231, TMEM233, TMEM250, TMEM255B, TMEM40, TMEM87B, TMPRSS5, TMPRSS7, TMTC2, TMX2, TMX3, TNFRSF11B, TNFRSF8, TNFSF11, TNIP1, TNKS, TNNI3K, TNR, TNRC18, TNRC6A, TNRC6B, TNRC6C, TNS3, TOGARAM2, TOM1L2, TOPBP1, TOPORS, TOX, TOX3, TP53I11, TPD52L1, TPP2, TPRG1, TPRKB, TPRX1, TPTE2, TRABD2A, TRABD2B, TRAF2, TRAF3, TRAF3IP2, TRAP1, TRAPPC3L, TRAPPC9, TRDN, TREH, TRIM27, TRIM37, TRIM44, TRIM62, TRIM69, TRIM9, TRIP11, TRMT1L, TRMT61A, TRPC4, TRPC6, TRPM1, TRPM2, TRPM8, TRPV5, TRRAP, TSC1, TSC22D4, TSEN15, TSHZ2, TSPAN14, TSPAN17, TSPAN18, TSPAN8, TSPEAR, TTC13, TTC21B, TTC27, TTC28, TTC29, TTC34, TTC7B, TTLL11, TTLL12, TTLL5, TTYH1, TUFM, TUNAR, TXNL4B, TXNRD1, TYW2, U2AF1, UAP1, UBE2E2, UBE2E3, UBE2F, UBE2L3, UBE2Q2, UBE2QL1, UBE3B, UBE3C, UBN1, UBQLN1, UBR3, UBR4, UBXN2A, UFL1, UHMK1, ULK2, ULK4, UMODL1, UNC13C, UNC5C, UNC5D, UNC80, UNC93B1, UPF1, UPK3B, UPP2, USH2A, USP13, USP15, USP25, USP28, USP31, USP32, USP34, USP37, USP38, USP42, USP46, USP53, USP8, UTP23, UTRN, VAV2, VAV3, VCAM1, VDR, VEPH1, VILL, VIPR1, VIT, VNN1, VPS13A, VPS13B, VPS13D, VPS36, VPS37A, VPS37B, VPS53, VPS72, VPS8, VSNL1, VSX2, VWA8, VWC2L, VWF, WASF2, WASHC5, WBP2NL, WBP4, WDFY2, WDR17, WDR20, WDR35, WDR37, WDR49, WDR59, WDR7, WDR70, WDR72, WIPF2, WIZ, WNK2, WNK4, WNT10A, WSCD2, WT1, WWOX, WWP2, WWTR1, XIRP1, XIRP2, XKR4, XKR6, XRCC4, XRN1, XRN2, XRRA1, XXYLT1, XYLT1, YEATS2, YTHDC1, YTHDC2, YTHDF2, ZBTB20, ZBTB21, ZBTB48, ZC3H11A, ZC3H18, ZC3H7B, ZC3HAV1L, ZCCHC10, ZCCHC14, ZCCHC4, ZCCHC9, ZCWPW2, ZDHHC14, ZDHHC5, ZFAT, ZFHX3, ZFPM2, ZFYVE28, ZGPAT, ZMAT4, ZMIZ1, ZMPSTE24, ZMYM4, ZMYND19, ZMYND8, ZNF100, ZNF124, ZNF143, ZNF148, ZNF208, ZNF236, ZNF26, ZNF263, ZNF264, ZNF292, ZNF326, ZNF365, ZNF385C, ZNF407, ZNF510, ZNF516, ZNF569, ZNF598, ZNF600, ZNF609, ZNF649, ZNF675, ZNF706, ZNF724, ZNF735, ZNF793, ZNF804A, ZNF804B, ZNF839, ZNF875, ZNF90, ZP1, ZPLD1, ZRANB3, ZSWIM5, ZXDC, ZYG11B, ZZZ3
Column: NIHMS1543216-supplement-3.xlsx-Sheet1-gene
Caption: among the 83 coding de novo variants (11 LoF + 72 non-synonymous variants; see **supplementary Table 1**)

Genes (174): AAGAB, ABCG2, ADCYAP1R1, ADM2, AHDC1, AHNAK, AKAP12, ANKRD16, ANKRD34C, ARID1A, ATG4C, ATP2B2, BACH1, BDH1, BTN3A3, C19orf44, CACNA2D1, CALD1, CAMKK2, CAPN15, CCAR1, CCDC116, CCDC88A, CCKBR, CDH23, CHPF2, CHTF18, CLCN6, CLSTN2, COG5, CPPED1, CPZ, CSAD, DCHS1, DDAH2, DDHD1, DDX42, DGKI, DHX37, DMXL2, DNAH9, DOCK10, DSEL, ECPAS, EHD1, EML1, ERICH1, ESF1, EVC2, EXOC1, EXTL1, FAM135B, FAT2, FYTTD1, GAP43, GLI3, GLS, GON4L, GPR35, GRIN3A, GSTM3, GTF3C4, HEPACAM, HIVEP2, HYPK, IGFL1, IL10RA, IL21R, INTS1, IPO4, KIAA0319L, KLF4, KLKB1, KMT2C, KPNA5, LAMB1, LAMB3, LENG8, LGR5, LIN52, LMX1A, LURAP1L, LZTR1, MACF1, MASTL, MC4R, MDN1, MICAL2, MOGAT1, MSANTD1, MSANTD4, MTF2, MYBPC3, MYH6, MYH9, MYO10, MYO1C, MYO1F, NCOR2, OR13D1, OR1S2, OSBPL10, OTOGL, OXTR, PARVA, PDGFB, PFKL, PFKP, PGAP1, PHF3, PITRM1, PKDCC, PKHD1, PKP3, PLCD3, PLCG1, PLXNA2, POM121L2, PROC, PRR35, PTK7, RABEP1, RAMP2, RAPGEF2, RBM34, RIF1, RLIM, RPL4, RPS6KB1, RREB1, SEC61A1, SLC22A25, SLC49A4, SMG1, SMS, SORBS2, SPMIP7, SPTBN1, SRSF4, STUB1, SUGP2, SYNPO, TAB2, TACC2, TAOK2, TBX21, TEDC1, TG, TIPE3, TLE3, TMEM184C, TMPRSS11D, TMX2, TMX3, TNFRSF8, TNRC6B, TRMT1L, TRPC6, TRPV5, TSC1, TSPEAR, TSPOAP1, UNC13B, USH2A, USP31, USP42, USP53, UVRAG, VAMP4, XKR6, XPA, XPO4, XRN2, ZNF598
Column: NIHMS1543216-supplement-4.xlsx-Sheet1-symbol
Caption: with that of Kataoka et al [27], excluding two variants (chr3:10401741:A:T and chr2:225662607:T:C; see **supplementary Table 2**)

Genes (175): AAGAB, ABCG2, ADCYAP1R1, ADM2, AHDC1, AHNAK, AKAP12, ANKRD16, ANKRD34C, ARID1A, ATG4C, ATP2B2, AZIN2, BACH1, BDH1, BTN3A3, C19orf44, CACNA2D1, CALD1, CAMKK2, CAPN15, CCAR1, CCDC116, CCDC88A, CCKBR, CDH23, CHPF2, CHTF18, CLCN6, CLSTN2, COG5, CPPED1, CPZ, CSAD, DCHS1, DDAH2, DDHD1, DDX42, DGKI, DHX37, DMXL2, DNAH9, DOCK10, DSEL, ECPAS, EHD1, EML1, ERICH1, ESF1, EVC2, EXOC1, EXTL1, FAM135B, FAT2, FYTTD1, GAP43, GLI3, GLS, GON4L, GPR35, GRIN3A, GSTM3, GTF3C4, HEPACAM, HIVEP2, HYPK, IGFL1, IL10RA, IL21R, INTS1, IPO4, KIAA0319L, KLF4, KLKB1, KMT2C, KPNA5, LAMB1, LAMB3, LENG8, LGR5, LIN52, LMX1A, LURAP1L, LZTR1, MACF1, MASTL, MC4R, MDN1, MICAL2, MOGAT1, MSANTD1, MSANTD4, MTF2, MYBPC3, MYH6, MYH9, MYO10, MYO1C, MYO1F, NCOR2, OR13D1, OR1S2, OSBPL10, OTOGL, OXTR, PARVA, PDGFB, PFKL, PFKP, PGAP1, PHF3, PITRM1, PKDCC, PKHD1, PKP3, PLCD3, PLCG1, PLXNA2, POM121L2, PROC, PRR35, PTK7, RABEP1, RAMP2, RAPGEF2, RBM34, RIF1, RLIM, RPL4, RPS6KB1, RREB1, SEC61A1, SLC22A25, SLC49A4, SMG1, SMS, SORBS2, SPMIP7, SPTBN1, SRSF4, STUB1, SUGP2, SYNPO, TAB2, TACC2, TAOK2, TBX21, TEDC1, TG, TIPE3, TLE3, TMEM184C, TMPRSS11D, TMX2, TMX3, TNFRSF8, TNRC6B, TRMT1L, TRPC6, TRPV5, TSC1, TSPEAR, TSPOAP1, UNC13B, USH2A, USP31, USP42, USP53, UVRAG, VAMP4, XKR6, XPA, XPO4, XRN2, ZNF598
Column: NIHMS1543216-supplement-4.xlsx-Sheet1-gene
Caption: with that of Kataoka et al [27], excluding two variants (chr3:10401741:A:T and chr2:225662607:T:C; see **supplementary Table 2**)

Paper: PMC10754065 (part 2 of 2)
